Paper: PMC8495364
Gene lists read by software from the paper's tables and supplementary files (Rummagene). Names were converted to human gene symbols, whatever the organism studied; row order is not kept.

Column: ejtm-31-3-9692.nxml--Unnamed_1
Genes (5): CTSG, EDC4, MED28, PODXL2, TMEM245
